Paper: PMC6989674
Source: Rummagene, which extracts columns of genes from supplementary tables. Genes are given as human symbols even where the study used another organism, and not in the table's order.

Column: 41467_2019_13989_MOESM3_ESM.xls-lfc_1_FDR_0_05_CPM3-ENSGENEID
Caption: the function of GM and OM combinations in human cerebellar organoids. Notably, Muguruma et al.**1**  Supplementary Data 1
Genes (25): PAX2 HAPLN1 MATN4 PAPSS2 ACAN FIBIN KIRREL2 SUSD5 C1QTNF3 BGN COL8A1 COL11A2 PHOX2B PIEZO1 ERBB3 LOXL2 WWP2 COL2A1 MATN3 COL15A1 ITGA10 EPYC TGFBI BRINP3 CSPG4

Column: 41467_2019_13989_MOESM3_ESM.xls-lfc_-1_FDR_0_05_CPM3-ENSGENEID
Caption: the function of GM and OM combinations in human cerebellar organoids. Notably, Muguruma et al.**1**  Supplementary Data 1
Genes (7): HSPA1B RORB HSPA1A CRYAB DNAJB1 MATR3 HSPA6

Column: 41467_2019_Article_13989.nxml--Target_Gene
Caption: CCND1CDK4P21CDKN2B (p15)GAPDHCCNB1GAS1hsa-miR9-2hsa-miR9-3CDH2 (N-cadherin)SNAI1TWIST1PRUNE1PIN1NRLCRXCCND2BCL2L1 (BCL-XL)NCAMPTPRZ1 (DSD-1-PG)EFNA2 (Ephrin A2)TNC (Tenascin-C)XBP1KITTYRO3CDKN2A (p16)CRABP1BMI-1DLGAP5 (HURP)AURKAcMycOTX2SMARCA4SMARCA4-FLAGSMARCA4-Venus
Genes (20): GAS1 PIN1 PRUNE1 GAPDH CRX CCND1 CCND2 KIT TWIST1 OTX2 NCAM1 CRABP1 SNAI1 AURKA CDK4 NRL SMARCA4 CCNB1 XBP1 TYRO3
